Paper: PMC12241659
Source: Rummagene, which extracts columns of genes from supplementary tables. Genes are given as human symbols even where the study used another organism, and not in the table's order.

Column: 42003_2025_8443_MOESM3_ESM.xlsx-Sheet1-Supplementary_Data_2_Signature-related_gene_sets_used_in_macrophage_polarization_Related_to_Figure_3
Genes (22): IRF5 IL12B CCL5 CCR7 IL6 IL1B IDO1 CD86 CXCL11 CXCL10 NOS2 TNF IRF1 IL23A FCGR1A CD40 IL1A CXCL9 IL12A CD80 MARCO KYNU

Column: 42003_2025_8443_MOESM3_ESM.xlsx-Sheet1-Unnamed_1
Genes (46): IL4R CD274 CCL4 CTSA FASLG CSF1R TGFB3 TNFSF12 CD163 ARG1 CCL22 MSR1 MARCO EGF IL1RN FCER2 ARG2 VEGFD VTCN1 CCL13 TGFB2 IL1R2 MMP9 VEGFA IL10 MMP14 PDCD1LG2 LYVE1 WNT7B CLEC7A MMP19 TGFB1 CCL18 CD200R1 CCL24 FCGR2B VEGFB CTSD CCL20 FN1 TNFSF8 CD276 VEGFC CTSB IRF4 CCL17

Column: 42003_2025_8443_MOESM3_ESM.xlsx-Sheet1-Unnamed_2
Genes (10): IL13 IL11 TNFRSF1B IL1RN TGFB1 IL4 TNFRSF1A IL18BP IL1R2 IL10

Column: 42003_2025_8443_MOESM3_ESM.xlsx-Sheet1-Unnamed_3
Genes (10): CCL5 CCL13 CCL7 CCL8 IL1B CCL22 TNF CCL17 CCL3 CCL2

Column: 42003_2025_8443_MOESM4_ESM.xlsx-Sheet1-Supplementary_Data_3_Differential_expression_genes_between_HBV_and_non-HBV_myeloid_cells_Related_to_Figure_3
Genes (326): FPR3 FCN1 MT1H RPL37A FUCA1 MT1X BNIP3 RGS1 NOTUM TM4SF20 MT-CO1 CHCHD2 C1orf162 HPGDS DHRS9 CYP2A6 ENG RPS16 HEBP2 MX1 C1orf56 LGALS2 HMGCS2 RPL17 CXCL9 OLR1 PAGE2 GPR65 RETN CALM3 RBP4 STARD10 AKR1C3 CYP3A5 GC GPNMB HPD SERPINA4 FGB GPR82 ERAP2 RPL29 PLA2G2A C1S FOLR2 TIMP1 RNASE6 HP NNMT CYP3A7 PLIN2 FABP5 APOB USP53 HRG VMO1 TTR AMBP APOE DNASE1L3 RPS18 FGG LGMN BLVRB CD209 APOC3 NFKBIA ATP1B1 CISD2 PTGS2 CCL18 PIGR ANXA2 FABP4 TIMP3 PCBP2 TMEM176B S100A8 CD74 HLA-A CADM1 PRDX2 CD24 RPL7 LCN2 APCS AFP USP36 MUC5B ORM2 LGALS1 CPVL DKK1 APOA1 JAML CXCL8 CXCL16 PLD4 MMP12 GASK1B TDO2 CXCL10 CTSL RABAC1 EPHX1 PDK4 TAGLN2 C1QC CTSB IGFBP2 LBP PEBP1 C4BPA CMBL FGL1 UQCRQ CRP SAA1 TMEM37 CLEC12A CTNNB1 TKT IL2RG SERPINF1 CLU SLC8A1 MAF SORL1 SELENOM CD14 DNAJB4 AKR1C4 HERPUD1 SAMHD1 ETS2 S100A9 TXNIP PRG4 SNCG LPCAT2 WWP1 AGT ALDH1A1 GPR34 LAT2 SERPINA1 KLF2 SLPI LGALS4 HES1 RPS12 ITIH2 LIPA UGT2B4 HLA-DRB1 IER5 PLAU SAA2 CFHR1 VMP1 KRT18 SLC40A1 RPL13A BHLHE40 TXN IQGAP2 GYPC CCDC88A RNASE1 CES1 RPS5 C1R HLA-DRA IGFBP1 CP RHOB IL32 ALDOB CCL4L2 CMIP LYZ IFNGR1 ALCAM FN1 CXCL3 SERPINA7 HNRNPH1 PTGR1 TMEM123 TMIGD3 SQSTM1 SAA4 LDHA PEG10 HSPB1 HAMP VCAN EGR2 KNG1 CD83 FTL MGAT4B RARRES2 GPX4 HLA-DQA1 FGA BAAT MS4A6A ALOX5AP CCL3L1 AKR1B10 NUPR1 SPINK1 CD52 TMEM176A FAM20C C6orf62 SPP1 ZFP36L2 A2M ST14 EPS8 SH3BP5 PROS1 CYBB GADD45B NCF2 ACOX1 HLA-DPA1 ITGAV SOD1 DAB2 ALDH1L1 F13A1 BST2 LEAP2 CSF1R TMT1A MT1M IER3 ENO1 OSGIN1 AHR CCL4 UGP2 CCL3 NAMPT MT1G HSD17B13 C3 COLEC12 SERPINA6 FCGR2B IER2 DEFB1 CHI3L1 CD9 LAMP1 GABARAP SPP2 SULT1A1 HTRA1 C9 SLC2A3 SDC3 NR4A2 TREM2 GAS6 LPAR6 PAH FABP1 EGLN3 CFL2 MT1E HLA-DPB1 LGALS3 CFI RGCC CCNL1 CKLF RPLP1 RPS7 FAM177A1 ADH1B LILRB5 UGT2B15 RGS10 CDC42SE1 CFH VIM RARRES1 HPX PKIB SRSF7 SLC2A2 ADH1C FCER1G SPRED1 TNF IFI27 SPTSSA SELENOP HLA-B H1-2 AADAC MIF AXL CSTB CPS1 GPC3 SRP54 NQO1 HSD17B6 HLA-DQA2 MT-ND2 TENT5A ALB APOC1 APOM IL1RN ORM1 SERPING1 MT2A P4HB ETFB SLC22A1

Column: 42003_2025_8443_MOESM5_ESM.xlsx-Sheet1-Supplementary_Data_4_Differential_expression_genes_between_infected_and_bystander_myeloid_cells_Related_to_Figure_7
Genes (687): ERAP2 SREBF1 YWHAE PRDX2 MT1E CTSD CD9 SERINC2 RHOB SELENOP EIF1B SEC14L1 CFL2 CCNI HNRNPA3 APOC3 FGA GPX2 MCOLN1 PSMB7 UQCRQ HLA-DQA1 C8G AFP PUF60 SPTBN1 CFI SMAP2 ALDH1A1 SELENOM ITGAM FAM177A1 BCHE LILRB3 CTSZ BAAT INSR WNT5A CTSB TPP2 EMB HIF1A CMBL MT-ND2 JTB GPR65 ANXA2 LPL PPP1R10 MORF4L1 MGST3 SKIC3 FABP1 MMP9 MARCKS AP1B1 TDO2 AKR1C1 APOB CALR RAB20 TMBIM4 ADGRG6 TMEM238 GSTA2 HP GPNMB ACP5 SAA1 TBL1XR1 RNASEH2B MT1F CAPNS1 USP8 C9 MTHFD2 MNDA CMIP SPP1 ENAH CHI3L1 PHYKPL CHD1 PSME2 PLAUR DPYSL2 CD14 HSD17B11 FCN1 F13A1 FCGRT RILPL2 FCER1G AAK1 GASK1B RPS4Y1 DECR1 MIDN STAU2 TBXAS1 ARHGAP24 RPL13A FAM133B TTR GGA1 GOLGA2 HEBP2 AXL CD209 CTNND1 FBP1 FTL AKR1B10 PPM1M AKR1C2 MCTP1 CALD1 ALDH2 SORL1 FPR3 APOE TSPAN33 UGT2B15 ZNF331 CANX CDKN1C SERPINC1 ABHD2 RGS10 OSGIN1 HAGH BHLHE40 C4BPA CYP3A7 CNTRL APOA1 HPD H4C3 TMEM205 GNAI3 MIS18BP1 SLC2A2 SNX2 LAT2 CCL2 KLF6 SAA4 C1orf162 IER2 BHLHE41 VIL1 TM4SF20 CALM3 CTSF PDK4 CTSC SNRPD3 SARAF TMEM123 MACROH2A1 PCM1 DNAJB4 ORM1 CTSL GPAM BCAP31 ELF1 C5AR1 WDR83OS RNASE6 GBP4 STARD10 BRD7 AHR SERPINA4 DUSP2 SLC20A1 GPC3 ABI3 CSF3R ADH4 DNAJA4 DUSP6 CYRIB AMPD2 NAMPT MAF SERPINF2 GPRC5C RASGEF1B MT-ND1 AOX1 ALAS1 SF3B6 LYZ PSME3 CLU KCNE1 PLD4 CDC50A HPGDS GABARAP CITED2 RPS20 MUC5B OAZ1 G0S2 CD28 APMAP CFD LAPTM4B DGKH DSP SLC22A1 HLA-DQB1 IFI27 N4BP2 WDR26 CP HLA-A CCL17 RSRP1 ZMYND15 GPR155 SERPINA1 RNASE1 SMIM20 MZT2B TDP2 RPS12 FUCA1 PFKFB3 DNASE1L3 BLVRB ENO1 C3 LGMN PTGR1 ACADVL AQP9 MT1M CXCL16 NNMT RPL37A WDFY2 FAM174B CDC42SE1 IER3 ICAM1 APLP2 SAMHD1 MGLL CD24 HLA-DRB1 OCIAD2 SDF2L1 LGALS1 CD81 EDF1 DPYS ATP5PO GADD45G RPL17 ACOX1 SEL1L3 GYPC SPPL2A CKLF ARL5A SPTSSA IL1R2 ITPRIPL2 CLN8 FXYD6 ALOX5AP GPR183 PLAU MOB1A ADORA3 TREM2 BCAT1 CCL4 ANXA1 DCP2 WTAP MDK CFHR1 ATP6V1B2 UBA1 TSC1 CSF1R PLA2G7 GBE1 TM6SF1 CYP2A6 CD36 TUBA1C GLDN LPAR6 PABPN1 FABP4 NIPBL NMT1 TLR6 CRP AGT CMTM3 ITGAV CD68 CLEC12A FKBP4 C1orf56 PDIA3 SNAP23 UGT2B4 WWP1 MON1B HSD17B6 DEFB1 DAB2 BTF3L4 ZFP36L1 EIF3E BASP1 NFKBID PIGR MT-CYB APOM ANG CSDE1 SEC61A1 MGST1 APOC1 AKR1B1 CD74 GSTA1 LAP3 MX1 GNB2 MT1X LCN2 EBP ALDH3B1 MAPKAPK2 TRAM1 SEC31A ARRDC4 IFIT3 MFF APOH SLC2A3 ITPR2 NLRP3 PCBP2 NRP1 ADH1C RCAN1 PAG1 ZMAT2 NAGK LBP MRPL23 CXCL8 MEF2C ZFAND5 TSPO NME4 DICER1 ATF4 MBD5 ASGR1 PSMB1 HGD RIDA RUNX1 LPCAT2 TNFAIP2 KLF13 TIPARP ECH1 SUCNR1 NDUFS2 P4HB CCL8 HLA-B CFP FOSL2 SLC45A4 CD99 HSD17B13 NEU1 CCDC85B TCF25 KNG1 FPR1 SGK1 CEBPA RBMS1 NCOA4 NCF2 RAP2A MT2A SLC12A9 GJB1 LEAP2 SERPING1 FGD4 CYP2C9 USP34 ITIH2 MDM4 CEBPD CFH MS4A6A NFKBIA YTHDF2 ARAP1 SLC3A2 IL2RG MSR1 RPL27A ZMAT1 UQCR11 SLC39A14 PAH KCNJ5 UQCRH AMBP ALB CCL18 LAMP1 SLC11A1 VMP1 FABP3 THBS1 EPHX1 NRIP1 ADH1A HPX MIF CXCL2 FGB TRPM7 OLR1 TMBIM6 CHST13 TMIGD3 FABP5 SH3BP5 SYPL1 MT-ND6 FAM20C NPL F9 PLA2G2A EPAS1 RAB8B UGCG TLR2 CHMP1B APCS CD84 SAA2 RAP2B METRNL PLAAT3 PITHD1 SLC8A1 IFITM2 MT1H CLEC4A ADGRE2 PROS1 HSPB1 IKBKB VIM C1S SPINK1 TCEAL8 RPS11 ATF3 CTNNB1 PCK1 RAN PPP1R18 NSA2 S100A9 ZNHIT1 RABAC1 RPS26 HNRNPH1 HM13 USP36 ALDOB HMGCS2 LGALS2 CNN2 COX6B1 AADAC ATP1B1 PLXDC2 FOLR2 MTDH SERPINA6 C1R CYP27A1 CYTIP HAMP CIRBP ALCAM LPGAT1 SERPINF1 LST1 SCIN GIMAP7 CISD2 HDAC9 TMED2 RIPK2 HK2 GALC FXYD1 S100A8 ZMAT3 GPAA1 OTOA PTGDS SCPEP1 CYBB PAGE2 TIMP3 CST3 GC ORM2 PEPD LGALS3 RDH11 SQSTM1 TMEM70 MMP12 ARF1 DHRS9 KLF2 CDC5L MATK IGFBP1 GLUL SEPHS2 BST2 PLAAT4 ENG USP53 RGS5 PPP1CB SERPINA7 ACAA2 RGS2 TMT1A HLA-DQA2 CSTB PARP14 ARRDC2 MT-CO3 CHD9 ETS2 IL32 MGAT4B SETDB2 CPS1 A2M PRELID1 SCIMP EVI2A GLS ST14 CUX1 TMEM37 SPP2 SHMT1 ITGB5 PKIB FCGR2A GPR82 BIRC3 SRP54 PIM3 SESN1 PEBP1 RNASET2 MAFF KCNMB1 FGL1 YWHAH EAPP SP100 MAGT1 NR4A3 CYP3A5 VAT1 CHCHD6 HLA-DRA NR4A2 ACSM2A VAPA ACTN1 MMP24OS PGAP6 IGFBP2 ASAH1 ELOB MAN2A1 GADD45B EPS8 TMEM176B FAAP20 CCL5 AREG ADNP SMARCA2 TENT5A HIGD1A APH1B CES2 UTRN FKBP5 IQGAP2 VMO1 SKIL GPR34 HRG POLD4 VEGFA TMEM176A NUPR1 KPNB1 LIPA BAZ1A DLK1 CHCHD2 LILRB1 HAAO FN1 AHCYL1 ABCG1 FCGR2B LRRFIP1 FGG MT1G JAML OSM ACTB CREG1 SLPI PAPSS1 HMOX1 CIITA DCAF11 HTRA1 MORF4L2 STAB1 CXCL3 SNORC SERPIND1 CD5L IL7R HPS5 COMT CD44 MT-CO1 CES1 PCNP RARRES2 LYPLAL1 AKR1C4 CTSH CAMK2D COLEC12 TIMP1 ALDH1L1 PRG4 SPRED1 CPVL MDH2 IGSF6 ADAM8 CCNL1 ADH1B

Column: 42003_2025_8443_MOESM6_ESM.xlsx-Sheet1-Supplementary_Data_5_The_gene_sets_used_to_assign_the_metabolism_and_signaling_pathways_along_the_pseudotime_in_CD8_T_cells_Related_to_Figure_5
Genes (12): NDUFB7 UQCR11 ATP5F1E NDUFC2 NDUFA2 NDUFS6 ATP5ME UQCRQ CYCS NDUFB1 NDUFA3 ATP5PD

Column: 42003_2025_8443_MOESM6_ESM.xlsx-Sheet1-Unnamed_1
Genes (9): ACADVL FASN SCP2 ACAT1 ACSL1 ACOX1 SCD ACAA2 ECHS1

Column: 42003_2025_8443_MOESM6_ESM.xlsx-Sheet1-Unnamed_2
Genes (10): LIPA CYP27A1 APOH ANGPTL3 APOC1 APOA1 APOA2 APOB APOE APOC3

Column: 42003_2025_8443_MOESM6_ESM.xlsx-Sheet1-Unnamed_3
Genes (15): MDH2 ESD ECHS1 PGLS GLUL PAH PGAM1 SLC2A2 ENO1 GLUD1 LDHB IDH2 MDH1 ADH5 TALDO1

Column: 42003_2025_8443_MOESM6_ESM.xlsx-Sheet1-Unnamed_4
Genes (9): SRM GPX2 PRDX6 IDH2 GPX3 GSTO1 GPX4 GSTA1 LAP3

Column: 42003_2025_8443_MOESM6_ESM.xlsx-Sheet1-Unnamed_5
Genes (5): MDH2 SRM ADI1 LDHB MDH1

Column: 42003_2025_8443_MOESM6_ESM.xlsx-Sheet1-Unnamed_6
Genes (31): CCL3 CCL4 CCL3L1 GNAI2 MAP2K2 CXCR6 CASP8 CXCR4 IRF3 RAP1B CD70 FASLG STAT1 TNFRSF9 STAT3 TNFSF9 CD27 KRAS RHOA IL2RG IL16 WAS IL10RA CCL5 IFNG CXCL13 CCL4L2 TNFSF12 ROCK1 TNFRSF1B SPP1

Column: 42003_2025_8443_MOESM6_ESM.xlsx-Sheet1-Unnamed_7
Genes (11): KRAS HIF1A LCK PTPN6 PDCD1 CSNK2B STAT1 STAT3 CSNK2A1 MAP2K2 IFNG

Column: 42003_2025_8443_MOESM6_ESM.xlsx-Sheet1-Unnamed_8
Genes (16): CYP27A1 FABP1 APOC3 APOA2 SCD PLIN2 DBI SCP2 HMGCS1 HMGCS2 SLC27A2 UBC ACSL1 APOA1 ACOX1 CYP8B1

Column: 42003_2025_8443_MOESM6_ESM.xlsx-Sheet1-Unnamed_9
Genes (8): CASP8 CCL5 CASP3 ATF6B TNFRSF1B CFLAR VCAM1 TRAF5

Column: 42003_2025_8443_MOESM6_ESM.xlsx-Sheet1-Unnamed_11
Genes (5): GAPDH STAT3 PIK3R1 MAP2K2 LDHA

Column: 42003_2025_8443_MOESM6_ESM.xlsx-Sheet1-Unnamed_12
Genes (7): RASAL3 RAC2 PLAAT3 LAT KRAS PIK3R1 MAP2K2

Column: 42003_2025_8443_MOESM7_ESM.xlsx-Sheet1-Supplementary_Data_6_Differential_expression_genes_between_HBV_and_non-HBV_CD8_T_cells_Related_to_Figure_6
Genes (687): RPL21 TMEM256 TMEM205 CHN1 ANXA5 TXNIP CAMK2N1 LECT2 COXFA4L2 SULT1A1 RPL11 IRF1 PIR RPS12 LBP DDOST ENY2 ITGAE SLIRP RACK1 GZMK DNAJC12 CLEC2B SLC38A2 HSPB1 BKGD TST TIMP1 HPX SPRY1 MS4A7 TNFSF12 MME APOA1 APOC1 LARP7 TAPBP PPDPF TNFSF10 CFI FOS H1-2 SERPINC1 CD83 JUNB RPS27L CBX3 ACSM2A LST1 RPS23 TMEM141 TMEM238 SNU13 RPS15A ADH1C SERPING1 FKBP1B FGL2 BHMT EIF3H CCL4L2 TNFAIP3 APP ASPM F10 GLIPR2 S100A10 TLE4 SLC25A47 VIL1 CTSA SRM DNAJB6 SLC22A7 PLA2G2A STARD10 CCND2 CD52 CXCR4 ABRACL LCN2 ARSL S100P RPL7A SEC62 MPC2 SDS RPL13 SCD HSD17B6 RND2 CCL20 ACADVL SLPI IL2RG GLUL LGALS1 DNAJA1 ANXA1 LDHA RIDA BNIP3 MT-ND4L TIMCC ITM2C SYTL3 RBPJ C1QC RPS16 CXCR6 AURKAIP1 UGDH S100A16 MGAT4B SERPINH1 RBP4 RPL23 RCAN3 C17orf58 CLU TOB1 SAMD9 TMBIM6 ZNF331 RPS4X NAMPT CD74 CISH SULT2A1 FABP1 PCBD1 TAGLN2 ENO3 SLC16A1 CES1 NUPR1 SLC27A2 SCARB2 YBX1 IER5 PIK3IP1 TDO2 FCGR3A EIF4A1 NPM1 C6 ATL3 SP100 GSTO1 NPB COX5A APRT CRIP1 APOC3 JUN ITGA1 RPL27A ZFAND2A MDFIC BAG3 PDE4DIP SLC39A14 RABAC1 ESD ACOX1 TMA7 RPS9 HSD11B1 CRYL1 TNFRSF9 HABP2 RPL23A FGFBP2 SULT1A2 ASGR2 DDIT4 AKR1C2 CACYBP C12orf75 RPS7 HLA-DPA1 PFDN5 CCL16 IFNG SQSTM1 WIPF3 HPR SERPINA5 CALR CFH PPP2R5C HSP90AA1 PET100 GPX3 GNLY CFL2 INSIG1 SDC1 PROC FN1 SPP2 IGFBP4 ELOVL6 RIPOR2 FABP4 CAST HLA-DQA2 GLUD1 IFITM3 SH2D1A EZR HTRA1 TYMP CPS1 ADI1 SRGAP3 ALDH16A1 RAN CCL3L1 PRF1 CD302 MMAB BORCS7 SLC2A2 AQP9 HNRNPH1 SERPINA1 DNAJB1 BAX ALDH1B1 BTG2 GPX2 PTP4A1 RPS27A PPP1R16A TPT1 ANKRD12 NKG7 ITGB2 LYZ SMARCA1 EIF3E GTF3A ATOX1 EEF2 CSTA RPL7 ATRAID RPL6 AKR1B10 S100A4 DNAJA4 KLF6 COMT ALDOB DENND2D PRDX1 CD2 MUC5B HLA-DPB1 RPL37A MAFB FCMR CCDC107 UFC1 FBL FETUB HSP90B1 PDK4 KRT18 ATP5MC1 CANX GLRX5 RPL4 UGP2 LDHB RPL18 PRG4 TYROBP MZT2B TFF3 SAMD3 MSRB2 TENT5C DPYSL2 MKI67 SPP1 CARD16 ANPEP SELENOM CRP HMGCS1 STAT3 SERPINA7 FCRL3 AIF1 CP FTH1 SUMO2 CCT3 RPL14 BCL2 SH3BGRL3 SAMSN1 CST7 EIF3F CLDN3 ADAMTS6 RPS15 ASPDH IER5L FYN TMEM176B ALDH1A1 GALNT2 PPP1R15A SLC25A6 NABP1 OXNAD1 SGK1 SLC40A1 CTSB RPS24 NEDD9 RPL5 AKR7A2 CYP8B1 AOX1 ANXA2 LAP3 LYST LRRN3 LDLRAD4 EIF5A PARK7 RPL10A CKS2 FRMD4B LAMP2 PDZK1IP1 NR4A1 PIGR ATP5MC2 RPLP1 ERN1 UQCRH PYCR1 RPL15 TOX2 CD24 RPL12 SLF1 RPS11 LPGAT1 GPX4 SPINK1 EIF4B IFI27 CES2 CKLF TSPO RNASE1 TAGAP PSAP ANKRD28 DUSP4 FOSB GRHPR SEC11C C5 CDH2 BIRC3 ZNF593 NAGLU SMC4 CST3 HSPH1 AKR1C3 CISD2 HLA-B BEX3 HJV ABCA6 ASPSCR1 TNF GC PEBP1 FTL CHST13 ARG1 HLA-DQA1 TGFBI VTN RPLP0 SERPINA4 UBC EEF1A1 PABPC1 KLRD1 RPL13A SC5D TM4SF4 GPAM TUFM EHHADH IFI6 SMAP2 PLG ADGRE5 PIM1 RHOB ACAA2 CDKN2C NR4A2 GATM COX5B PFN2 DNPH1 NACA CAPG DKK1 IFI44 SMLR1 NMT1 S100A6 CPB2 C1QB CD84 MRPL20 RPS5 TUBA1A RPS3A RPL22 CD7 HPGD RPL8 NDUFB11 UBL5 ITGB1 ALOX5AP KDELR1 ACP5 IFI44L KRT8 TOP2A CYC1 INSR RPL19 RPL29 GPR183 TANK TSC22D3 ARF6 UGT2B7 ANKH PLPP1 CD38 HLA-DMA IMPDH2 SDCBP CCND1 EBPL GIMAP4 C2 PEG10 CLDN1 CCL5 AZGP1 LEAP2 STOML2 CD44 ROBO1 AHCY CD14 YWHAH TNFSF4 DEFB1 TFPI DUSP1 APOH SIRAL2 ZBTB20 CCL3 HLA-A PHLDA1 TCEA3 RPS2 MDK HINT1 EPCAM TUBA4A C4BPB TMT1A UQCR11 IFI27L2 PRAP1 CEMIP2 ATP5IF1 TPSB2 KLF9 EMP3 VIM ATP5MC3 RPL18A HLA-DRA RPS6 PLP2 IVNS1ABP SPCS1 RPL35A HPD GRN CD63 F9 EEF1B2 GLO1 LGMN POLR2H TKT RGS2 RGCC CCR1 OSGIN1 SLC25A33 SMIM1 DLK1 TXN PRNP CD82 CYP3A5 NDUFS5 TOMM20 SAA4 AK4 CCL4 MZB1 PPP1R1A SLC38A3 CYP3A7 ACTG1 HMGN2 BHLHE40 NNMT C1S RPS8 TM4SF5 C1R ADH1A ENO1 CYP2D6 PTGDS HERPUD1 CXCL13 ETFB CBR1 TMEM123 MRPL57 NUCLEOLIN ATF3 APCS SERBP1 RPL3 CTSD PDCD1 CISD1 UQCRQ CASP1 ISG20 PON1 RPS14 AGT CPN1 BST2 GADD45G SLC22A1 RPS18 RGN LAMB2 FAM3B ACSL1 S100A11 PLIN2 TNFSF14 KLF2 RPL9 ZFYVE28 RPS3 APOBEC3H CEBPB SP5 NDUFV3 DOCK8 ACTB MT1G TAT TNNC1 HSPA8 LAMP1 VKORC1 RPSA PRDX4 APOBEC3C ERAP2 F2 ZFP36L2 NOP53 GDF15 PXMP2 FKBP11 CTSC ADIRF NME1 A2M EIF3I GNS HMGB2 TUBA1B PPA1 CENPX BTF3 CD9 SLC3A1 NQO1 SRP14 RAB3GAP1 IFITM1 DCXR ID2 ACSL5 PLEKHO1 C1QA LAPTM4B AADAC RPL30 AHNAK LTB MYL12B SLC39A5 PRODH2 MARCKSL1 GADD45A MPLKIP CHI3L2 GNPTAB MRPS15 GALE HEXB RPS13 AKR1C4 PLEK TMSB4X RPL37 KRT86 SLC67A1 P4HB NDUFB6 PSMB5 SOCS1 ASGR1 CENPF CD69 NCF1 RPL10 IGFBP1 RPL32 CD40LG QPRT RPL39 RPL24 GCHFR TTC39C CYP2A6 MT1A PROS1 SLC39A4 MASP2 PLEC DNAJB4 CTAG2 SELENOK AGXT TF NFKBIA LIPA NME4 BCHE APOBEC3G

Column: 42003_2025_8443_MOESM8_ESM.xlsx-Sheet1-Supplementary_Data_7_Differential_expression_genes_between_MDKhigh_and_MDKlowCD8_T_cells_Related_to_Figure_6
Genes (238): CIMIP2B CUX2 S100A8 UROC1 ANKRD20A1 F13A1 DIABLO PCSK9 SSUH2 KIAA2012 PMP22 FXYD3 IL9R GPR88 SAMD5 MMP12 SLC2A14 RHOD TEX19 TBX4 VASH1 CRIPTO RIMKLA CDH22 RRM2 LPAR3 FZD1 NHLH1 TRNP1 SCX ZDHHC15 ADGRL4 GATA6 HMCN1 EGLN3 HEY1 TSPY3 EPO DNAH3 USH1C DENND2A SLC25A2 NRCAM GATA5 CXCL8 GATD3 LYG1 DNMT3B ITGB1BP2 CCR8 APELA HRK CARD18 TM4SF20 SSTR2 CNKSR1 CDH9 SYNGR4 RASL11B BAALC HEYL EFCAB12 FGF4 PACRG CLDN2 RND1 NME5 ASPA RFX6 KCNH6 GLB1L3 PRKN GLRB SGCZ REG1A CCNB3 ADCYAP1R1 SNCG PRAME ANKRD30A PTGS2 FOXB1 YBX2 SCNN1A LOXL4 ASIC1 SRARP NPTX1 TINAG FABP3 GASK1B LRRC66 MUC13 PRAMEF15 DPEP3 TMEM266 CRABP2 SPRY4 HOXA3 PLCD3 ZIC4 KIF18B CSRNP3 PMEPA1 FAM124B PLD4 ARFGEF3 AGR2 SELP KRT81 CHP2 FAM20A CYP7A1 MPPED2 CPEB1 GUCA2A FGF8 FGF20 ZNF497 PPP1R14C FOXJ1 GALR3 TCEAL2 SEMA6A CXXC4 GRIK4 ARHGAP28 PCSK5 RBM20 S100P KCNC3 PLD1 SAMD11 OXT NHERF4 MDK ATP1A2 CPNE7 LRRN3 SHB ZNF618 TNNC1 EPHB2 ACTL8 KCNQ3 MUC5B ADRB1 PDGFRA SLC34A3 AKR1B10 SLCO1A2 EFR3B TMEM178B IL26 CKMT1B PNCK KLHL32 DACT2 POPDC3 TWIST2 NFE2 RBP2 KREMEN1 INHBC KASH5 KRT16 GPR157 PLEKHA4 MTMR8 QPCTL PTN REPS2 SHC4 SFN KCNK1 SLC6A12 TRIL STOX1 TMPRSS2 TRPC1 CA9 TFF1 RND3 MFAP2 PTGIS GPER1 ISM2 MAGEA8 KCNS3 IL5RA MMEL1 SH3RF3 SPDYA FGF12 RYR2 SLC30A8 MEOX2 VSTM2L CXCL6 CLTRN CPAMD8 NPAS2 HR ADIG CD33 WNK2 VIPR2 TRPM6 PTGDR2 WNT5A SPTA1 MAST1 SYT14 CACNA1I FANK1 BRSK2 ADRA2C COL26A1 MAGEA11 PAGE2 GPR135 KRT86 ONECUT3 LIPG CFAP47 STX1A PFKFB2 ATOH8 PRDM13 MUC3A MUCL1 POTEI CORIN SSTR3 HBQ1 PTGIR FZD4 PRTG

Column: 42003_2025_8443_MOESM9_ESM.xlsx-Sheet1-Supplementary_Data_8_Differential_expression_genes_between_HBV_and_non-HBV_malignant_cells_Related_to_Figure_7
Genes (1655): MAN1A1 ALDH1A1 RPS17 G0S2 KLB SNRPA1 RPL35 LGALS9 PROS1 JUNB OAF SLC25A46 ITIH1 NBR1 PROC SELENOP RANBP1 TENT5A SLC25A18 F9 SUMO2 SEC62 ATRX CYP3A7 FOSB BCAT2 IFITM3 EMP3 HSDL2 DDX3Y OTULIN SP100 KANSL1 DMXL2 CERT1 FURIN DAP TMEM160 APOL1 NUSAP1 PSME1 SSR2 PIEZO2 SNX3 CHMP2A METRN NR0B2 CREBRF KPNA1 CD36 RPL41 SAA2 POLE4 AFMID CBR4 ECH1 MME MAT1A LAP3 IL6R PPCS RTP3 IFI16 ARHGDIB CPEB4 ELK4 MT-ND5 NCLN AGPAT5 FBXO2 MRPL37 APOA2 TOR1AIP2 VTN HSPD1 PTGR1 RFNG OTC SAA4 SPP1 DEK UGT3A1 SDC3 PGRMC2 RAB17 PRKAG2 CDK18 CAVIN3 LCP1 CYP4V2 CFD NCOR1 TUBB SPEN AHNAK NAIP GTF3A LSM2 RPL22 TMEM176A ZNF358 SSX2IP TP53INP1 PODXL2 SP5 GLIPR1 AFP GLB1 HABP2 ENO1 PRELID1 SAP18 BTG1 BCHE SAT2 RBP5 GLYCTK FGL2 SLC22A25 RNF167 UBB NUCLEOLIN HJV WDR13 ACSM2A SUB1 HEBP2 CEBPD BBX PLXNB1 EIF4EBP1 PSMB6 EMC3 GATM CAV1 THBS1 GRK2 UPF3A SULT1A1 FAM3B TKT RPL21 HSD17B11 GAS6 MT1G GCLC MKI67 HCST HIGD1A MAP2K2 TSPAN33 MT-CO1 TRIM28 RPS13 GSTA2 PHPT1 SEC31A TCEA3 AAK1 PICALM HYI ODC1 EHHADH PPP1R1A GADD45GIP1 SDC4 CD47 LAPTM5 TFR2 PCSK6 MTUS1 C1R WDR6 CDA SNRPD1 MYRIP ACAA2 B4GALT1 ALB AOX1 GPR155 DNAJC8 RPL3 TMEM97 ABHD2 RAN SNRNP70 MT-ND2 PSMB3 LSM3 BDP1 GSN DENND10 DCAF4L2 SORL1 PFN1 BTG2 DGAT2 EXT1 PHYKPL ERAP2 IL13RA2 SRP14 LEAP2 PSMB2 ASPH CCL3 TMED9 JUND SEC61A1 GPR88 TALDO1 RDH16 ARHGEF26 INHBE GLO1 CMTM8 CES2 TAF7 COL5A3 AKAP1 FAM20A REG1A ALDH3A2 GTF2H5 H1-2 FOXP1 SDHB PSMA6 CFH NAGLU XBP1 SERPING1 PNPLA6 PLTP GPR137 SQSTM1 HERC1 PRXL2A ADH4 LEO1 AURKAIP1 XAF1 LYZ STAT3 DDAH2 CCL16 FBL ZNF506 HLA-B SLC37A4 SHFL KHK BRI3 H3-3A LASP1 C12orf75 YBX1 CXCL2 DHRS2 FADS2 TMEM59 ENGASE MEA1 SERPINA11 ALDH8A1 TMEM259 MS4A4A ILF2 RBP4 TUBA1B NMT1 FAM107B PKLR CDKN1C CHST9 DNAJB14 REEP5 ABRACL CAST BLTP1 DTYMK CCNL1 MT-ND1 APEX1 C17orf58 CRIP2 CSNK1E SLC17A9 GDF15 GPX2 GABARAP U2SURP PEG10 TRAPPC4 GNAS PMF1 KIFC2 ADD3 CTSL ADAP2 TNFSF10 NFIB C6orf62 RHOC SLC40A1 DNAJB1 ATRAID SPPL2A ACADSB RPS3A PLA2G12A PGD HP MIMS2 TMSB10 HLA-DQA2 MSN HPD COMMD6 QKI LAPTM4B AADAC PROX1 TMEM167A SLC39A4 SLC2A2 GPC1 TMSB4X ANKRD1 H3-3B MARCKSL1 NDUFB11 ALDH7A1 PLA2G2A NOTCH2 RAPGEF2 ACADVL MAP3K11 KDELR1 HYAL3 NAMPT C4BPB C1QB RPLP0 KNG1 SLC3A1 GAPDH FYB1 CYBB TIPE1 ZFP36L1 DNAJC12 PRG4 TTR RHBG EEF1A1 RPS10 EIF3H UBXN6 SPCS3 GLMP LRRC3 BPTF PFDN6 EMC6 HSP90AA1 ALDH9A1 KIAA1671 PDCD5 PTEN DECR1 SRPK1 RPL7 TNFAIP2 WDR45B SERPINF2 POLR1D BANF1 SAA1 HSD11B1 ITM2C BTF3 RER1 TRIM56 CD81 RRBP1 SRRM2 SLC16A12 PTPN11 GRHPR INPPL1 DEPP1 F2 ZBTB7A CYLD PABPN1 ENPP1 RPL14 RTN4 SLC15A3 GNAI2 CACUL1 MTTP MRPL36 SDC1 SLC27A5 RNF5 AR SERINC2 SEC11C UBE2M BBOX1 OSTM1 COLGALT1 CCL15 TPT1 TIPARP HEXB G6PD COLEC11 SLC28A1 KIF22 CPN1 CADM1 ZMAT3 SOX6 HADH CMTM6 ZEB2 BLVRB BAZ1A ACSM2B ABHD14B MT-CO3 FADS6 LAMTOR2 SLC38A10 MSL1 CMBL HNRNPR CPVL ABCC3 AGT ZFP36 IFI27L2 PLIN2 TXNRD1 HMGCS1 COX7B2 NDUFS6 BKGD SLC67A1 NAP1L1 APOC3 RCN1 OBSL1 IL13RA1 TCF25 GIPC1 NR1I3 HMGA1 PLEKHH3 ASPSCR1 SRSF2 PCSK7 HLA-DRB1 CYP4F3 PAH PHYH SAR1B LMNA PRRC2C COX5A KDSR IFT25 HLA-DQB1 WDR26 FETUB CTSB SELENOM MAT2A UQCC2 SLC5A3 ATF3 PCYOX1 TAGLN2 ARFGEF3 TOMM40 STRN3 FBXL17 RTN4RL2 HELLS EPCAM SRGN NDUFS7 NUDT5 S100A8 SAT1 CROT ARF6 ATP5F1D ESD HGD HSP90AB1 VAT1 ZFHX3 TACC1 ATP11C SNCG ITGAV GPRC5C TMT1A CXCL1 TPD52 MAP3K2 RPS4X APCS TAF9 SLPI ELOVL5 LCN2 SLCO2B1 RPS24 NNMT SRSF10 IFI27 CTSD TTC17 SCO1 CYBA UGT2B11 PTPRM SMYD2 RPS5 COL18A1 LARP1 SSR1 NDRG1 ATAD2 COPZ1 GUK1 MGAT4B SULT1C2 SLC22A10 SERPINE1 CD163 UBXN4 MAGEA1 DERL2 MPC2 SOD2 DPP7 PITHD1 ELMOD2 HYOU1 RETREG3 HSD17B13 IL11RA CHCHD2 MAP4 EIF4A2 CCT8 S100A14 XRCC5 PECR PNPO NCOA2 LIPA ACBD4 RPS27 UGT2B17 STAB1 OSGIN1 DNASE1L3 PTTG1IP ROBO1 LILRB5 IGFBP4 ACTR2 RPL22L1 MZT2B KHDRBS1 FABP5 MRTO4 TSKU SEL1L TMEM258 FAM174C ARG1 UBE2D3 DUSP23 CALR CTSC SLC25A44 FAU CARHSP1 NDUFV3 GAMT CKB ATP6V1G1 ASPM RHOBTB3 RFTN1 CNBP ADH1B C1QC CCN2 IL17RB UBE2Z UXT GPX3 INHBB MRPS18B RPS11 RPLP2 F7 PON1 LPGAT1 SERPINA4 MIF IFNGR1 AP2B1 DKK1 GSTK1 CYP8B1 ARAP1 ALDH1L1 ANG DDX24 EEF1B2 GPC3 KLF2 TK2 CYP2A6 HLA-A MPDZ TUBA4A TBCD SLC12A7 RPL5 TYROBP KAT2A ALDOC COX6B1 HTRA1 ACLY NDUFC1 POP7 EHBP1L1 CAPN5 TM4SF4 PET100 NRIP1 CD59 NME4 DUSP1 DNAJB11 SRP54 KLF15 SHROOM1 APLP2 TNFSF14 MT-ATP8 NOP53 APOL6 TAT TRAPPC1 SACK1H SLC38A2 VIM MDH1 ALDH6A1 OGA APOB SUGP2 CCT3 ADAMTS17 TTYH3 DUSP3 TOMM7 TBCA GBA1 SPATS2L PCSK1N SMOC1 FLOT1 MRFAP1 ITPR2 RPS26 SERPINF1 HLA-C UQCRB DEFB1 MANF NF1 PCNX4 TMEM64 CTSZ GCGR WWC1 CCL4 CYB5R1 MDM4 INSR FGL1 PPM1L MT1X RPL9 PARP14 EML4 EXOSC8 HSPE1 UGP2 EBP MASP2 SNU13 FAABTP LY96 CYP2A7 RREB1 KIAA0930 PER1 C1orf162 VKORC1 RPN1 SNRPC DCTPP1 GGA1 TMEM14B GCHFR S100P LDHB UQCRQ SERPIND1 OST4 LUC7L3 HSPA8 HAAO ALDH16A1 ABCA8 EIF3I AFF1 APOL2 CTSO FMO5 CD4 TRIM8 LURAP1L CELF1 RPS18 CPN2 ZBTB16 BST2 FNIP1 ACSL4 TUSC2 OLA1 ECHDC3 APP SERINC3 SLC1A3 PRKAR1A MST1 UBE2B ST14 CD68 TCIM STARD3 TMEM18 KCTD12 ATP6V1B2 NDUFB7 NSMCE1 HNRNPK DGAT1 POLR2I APMAP TCEAL9 MBIP GRN GC SLC22A7 TUBB4A SETD7 EIF3A HLA-DRA CSF1R PLXND1 SF3B1 TM4SF1 NPC2 SEPHS2 HECTD1 COX8A SEZ6L2 LMAN2 IQGAP1 RPL11 CYP2E1 PA2G4 DDR2 RPS7 APOE CES1 OSBPL1A UGT2A3 HIF3A PFDN5 ADM CLTC SSB MYO9B TIMP1 YWHAE AFM GOLM2 RBM25 BAAT SLC22A9 SESN3 GHR ENAH DNAJC4 FKBP1B DDIT4 MLXIPL AK2 LST1 CFDP1 MGAT2 FBP1 C2 RARRES2 LGMN AKR7A2 PSMB5 DHCR7 C4BPA NPLOC4 BIRC2 RPL30 MAF SEC24A MRPL14 SERBP1 GPNMB SLC6A1 CHCHD10 GPT2 C8A EIF3D FGG RNF187 LMF2 FNDC4 FUNDC2 FABP4 ERP29 SNX22 CARD16 RBM39 ACP5 CSTB PDZK1IP1 OGT MICOS13 VPS13C NDRG2 ABLIM3 BIRC5 PRDX2 NR3C1 SLC17A4 SLC38A3 SYNE2 KIF1C MT-ND3 AMN ENPEP ACSL1 GYPC BPIFB2 FDX1 AQP9 ACACB CISD3 ADH1A EDF1 G3BP1 PTPRC SKAP2 SYF2 PYCARD FGB TMEM33 CTSA C1S FTL SLC35B1 RAP2B NASP PSMA7 ITIH2 GSTT2B SHMT1 RIDA SLC33A1 ATP5PO SIGIRR SLC13A5 RPS12 ACTG1 GOLGA8B HNF4A SLC39A14 CLU SERPINA7 RPS6 MVP NFKBIA OAZ1 AK3 SLC7A2 MRPL57 CIAO2A PSMD4 ITGA1 BIRC3 FKBP5 UHMK1 MARCKS ILRUN FCGR3A MBNL1 VEGFB PARK7 TRMT112 SDHA DHCR24 SYAP1 CTAG2 TXN MSMO1 SUMO1 SNRPB CTNNA1 SLC10A1 MTCH1 RPL23A SDCBP CXCL16 GPS1 PRSS8 HAO2 RPL4 PLCB1 RPA3 ORM1 CKS1B NPM1 PSMB7 LSM5 ANO6 SLC43A1 PLEKHJ1 AP2S1 WEE1 VPS53 PNCK ID2 CD24 HPX RPL7A CYP2C18 PTP4A1 ITGB1 TINAG MFSD1 RAB7A GAA CPD HLA-DPA1 ZRANB1 OGFR CFAP97 SCARB2 ALDH1B1 TSC22D3 FUS SDS RERE HERPUD1 VMP1 DNPH1 DDX3X SLC16A1 SRM DPYSL2 MT-CYB ERBIN ATP5MC1 CCL4L2 RPS16 AKR1B10 PILRB SLC35F6 TFDP1 LGALS1 IL32 RPS25 PTGES3 FYRD1 SHTN1 LECT2 VTI1B RPS2 MS4A6A RBM5 A1BG GADD45A NPEPPS TGM2 TFF3 CRK CXCL3 LAMP1 GOT1 CSNK2B FMO3 NNT MAGOH CHD9 ACOX1 CDH1 VNN1 PTGDS MOGAT3 CRYZ SCOC FASN CHPF SLC66A2 SMIM1 TMEM37 IQSEC1 SGK1 FILIP1 NDFIP1 SGCE FAT1 SH3BGRL3 SLC25A5 FN3K AFF3 SARAF RPS23 AKR1B1 DYNLRB1 ATP13A3 RABAC1 TAOK1 MAPK1 NRBP2 RASSF4 GALK1 MCM3 RPL31 VIL1 TENM1 COXFA4L2 PDE4DIP DERL1 UQCR11 ZBTB18 LPIN1 IRF2BP2 ANXA5 DYNC1LI2 TM9SF3 CYP3A4 CISD2 CRYL1 SCARB1 CNN3 ALKBH5 VDAC2 ANXA1 CP IGFBP6 RNF130 TMED7 S100A6 ACSL6 FUOM NABP1 INSIG1 MGST2 HSP90B1 PPARA RNF217 ULK1 DNASE2 TDO2 EBPL UGT2B4 PLIN5 ZBTB38 SFXN1 RAB32 ARL4C SMG7 TTPAL MAL2 SAMHD1 AKR1C1 SNRPE TMEM45B ARHGEF12 NELFE PLAAT4 PROZ TMUB2 ST6GAL1 CRP TMEM54 CLDN7 ATP5F1E PCK1 FXYD5 NEDD4L GSDMD BICC1 CANX MDM2 PIR AKR1C4 SERINC1 TST APEH RACK1 SRSF7 TRAM1 CEBPB IFITM2 RPL18A SMPD1 ASB13 C6 MKLN1 SORBS2 ALDH2 NFE2L1 NID1 CPS1 SRD5A1 SLC2A10 NEU4 RPL17 HMGB1 RNASE1 PLOD3 TM4SF20 RPS9 NDUFB1 FN1 RPL18 C1QA SNRPD2 EPHX1 RPLP1 LDLR SSU72 CAMK2N1 COMT SOD1 TMED10 WASF2 SOX4 TPST2 MED13 COMTD1 KLF6 HES1 C3 PGC CLUH CSTA TFPI CAV2 NQO1 RSL1D1 MAGT1 AKAP13 PIGR EPPK1 TMEM106C TPP1 APOH PRDX1 GNG5 RDH11 TNFRSF12A ASS1 FADS1 MRC1 PLAAT3 PLXNB2 OCIAD2 AIMP1 RNF181 CYP3A5 TMPO S100A13 SIL1 USH2A RC3H1 TGFBI PRKCSH NUCB1 FCGRT MT1H TMBIM6 BMP2K CCDC34 DAG1 JUN ATP5MC2 RPL29 PNN TMED4 EIF1 EGR1 NUDC FGA TMEM141 MPLKIP WNT5A TMED5 LGALS4 RPS8 ORM2 GMNN DYNLL2 RPL15 ASAH1 SPCS1 TRNP1 SDSL GAL3ST1 IGSF6 RHOQ ACO1 PLXNC1 ARL6IP5 CLDN1 TYMP LMAN1 MYO1C SCFD1 GSTP1 ETNK2 HSD17B14 BEX1 ENTPD5 IRS2 APOA1 CLSTN1 HSD17B4 LRP1 TSPAN17 DCPS PLOD2 SULT1A2 SPRED1 HEXD BHLHE40 RPS27A FPR3 B2M PTMS ATP6V0E1 PLPP2 HMGN2 PRKAB2 DUS1L CST3 EIF3F FST CERS6 ATL3 ZNF706 LY6E SLC39A9 SRRM1 MCOLN1 IRF6 IGF2R RGS10 SLC25A47 HNRNPA1 FCER1G RHOB ETFA PSMD8 CTSF APOM IGFBP1 BDH2 WFDC2 RPL8 SERPINC1 CTSS ORMDL3 CHDH LMO7 SLC3A2 KHDRBS3 DAB2 ZKSCAN1 ABCB4 QPRT PYCR1 SYPL1 CD53 CPB2 AKR1D1 RNASET2 KRT18 UBP1 FOLR2 S100A1 DDX5 UPP2 CFI RAB27B MRPL1 HSPB1 ITGB2 FBXO25 EIF3E YTHDF3 TBC1D9 CSNK1A1 SMARCD2 GSTA4 VAPA SNRPF SLC25A39 RPL10A MT-CO2 PRKAA2 APOA5 PPP2R3C UBE4A P4HB SLC22A1 FAM177A1 RPL37 SNRPG ATP5IF1 MDK NDUFB10 NAA38 UQCRC1 MICOS10 CCNI ACMSD DHRS7 PCBP2 NR1D2 VEGFA REEP6 RPL35A F11 ADH6 SNX6 RPS14 HDAC1 SERPINA6 AIF1 MRPL20 C19orf12 KRT8 RAB5C TNIP1 SEC61B LIPG SNORC UBE2I MT-ND6 FAM133A PRDX4 ST3GAL1 A2M S100A4 LAMP2 GRINA EIF3M ALDOB ADIRF ELOVL6 TNRC6B PSAP TSPAN6 RPS15A BRD9 PKN1 CTNNB1 ANKRD29 DPEP1 RAB29 PALMD IL6ST TXNDC12 NDUFS5 SPG7 CITED2 WWP1 MT-ATP6 TTPA BPNT2 CLDN12 MAN2A1 SNAI2 ADH1C CFL2 SMC3 SLC25A6 CENPX SC5D NPM2 NDUFS4 NACA SERPINB6 GPAM CGNL1 RGS2 UQCR10 H4C3 PPP3CA ATP5MC3 ITM2B OAZ2 LBP CD9 GPAT4 PNPLA3 MT-ND4 FLII STMN1 MTMR4 MBD3 DENND11 RPL24 ZBTB44 FMNL2 CCL20 ANKH CD14 IGFBP2 TRAPPC6A RAP1GAP CNPY2 RPL7L1 RPL13A GOLGA4 UGDH MID1IP1 DBI ZFAND5 LDHA RPS4Y1 PCID2 CD74 RUFY3 FOXA1 GNS SLC16A10 GLRX MT1E GLOD4 SLC27A2 PANK3 MASP1 SCD MPC1 CD302 AKR1C3 FGFR4 SFPQ UGT2B15 DLK1 MAFB NDUFS2 STX3 EGLN1 TMEM63A ANP32B RETREG1 CYP17A1 YIF1A HSPA6 ACSM1 HSD17B6 CUX2 PRCP MDH2 RPL32 OLFM2 ENHO RAMP1 MT2A SEC14L2 HRG TPR PDK4 EI24 MPEG1 DUSP6 EFR3A MLLT6 UBA52 SDF2L1 GALE SPON2 THRSP SH3BGRL PTMA ITGAD YBX3 RNF213 HLA-F GLYAT GRTP1 PLEC DPYS RPL6 PPP6R2 NRDC CYP4F2 SHC2 MS4A7 GJB1 BDH1 COCH F11R TOP2A TKFC PIK3AP1 LPAR6 DDX17 SUCLG2 ATP6V0D1 RPL12 SNRPN HLA-E LIMS2 DDOST RPS19 PPP1R16A RGS1 ABAT RALGAPA1 BOK PIK3R1 TPCN1 STARD10 PAGE2 RNF13 PHF20L1 SLC47A1 RPL37A STT3B SPTSSA TAPBP S100A11 ABCA6 MTSS1 PBX1 TMEM208 SULT2A1 EAPP SLC25A33 MRPS34 C9 NDUFA2 TMEM205 METTL26 LMO4 C8B IER5 KLKB1 NISCH PDIA4 MGAT1 SERINC5 RPL27A FNIP2 USP22 MT-ND4L ACOT12 SPP2 GPX4 GLUD1 GCKR MEF2C ZNF593 UQCRH ZBTB20 GM2A SLC2A4RG SHANK3 PBRM1 CA9 SOWAHA RPL10 FABP1 MUC5B DAAM1 CD63 HMGN3 ATP6V0A1 HP1BP3 NBPF15 PRODH2 FAM91A1 ERGIC1 TMEM123 ALKBH7 AMFR AP1B1 DTNA PLD3 RPS3 MCL1 RPL39 ELL2 ANXA6 ARPC1B GFRA1 ATP6V1C1 LAMB2 CCND1 GPD1 TMEM176B ETFB IER3 HYAL1 HNRNPH1 TTC38 NOTUM CLCN7 HLA-DPB1 VDAC3

Column: 42003_2025_8443_MOESM10_ESM.xlsx-Sheet1-Supplementary_Data_9_Signature_related_gene_sets_used_in_malignant_cells_analysis_Related_to_Figure_7
Genes (38): FBXO5 GTSE1 PLK1 NDC80 CCNB2 CFL1 ELOB BUB1 KNL1 CCNA2 AURKA CDK1 HMGB2 TOP2A PCNA HSP90AA1 STMN1 AURKB MKI67 CCNB1 CALM3 TUBB SGO1 RRM2 CDC20 ESCO2 MAD2L1 H4C3 TFDP1 MCM7 SLC25A5 PTTG1 MCM3 HSP90AB1 TUBA1B KIF22 RAD21 CALM2

Column: 42003_2025_8443_MOESM10_ESM.xlsx-Sheet1-Unnamed_1
Genes (5): HLA-A MICB HLA-B MICA HLA-C

Column: 42003_2025_8443_MOESM10_ESM.xlsx-Sheet1-Unnamed_2
Genes (10): ADAM10 PTGES3 CD274 LGALS3 LGALS4 HLA-G IL10 EBAG9 CD47 NECTIN2

Column: 42003_2025_8443_MOESM10_ESM.xlsx-Sheet1-Unnamed_3
Genes (10): RANBP1 NQO1 VCX3A TUBB AKR1B10 AKR1C3 UBE2C MDK PCLAF TUBA1B

Column: 42003_2025_8443_MOESM11_ESM.xlsx-HBV_HCC_L-R-Unnamed_1
Genes (69): FGF2 IL1B CD70 TFF1 ANGPT2 BMP2 FGF4 MIF SAA1 VEGFA PDGFA SPP1 CSF1 INHBC TNFSF12 PTHLH CCL4 CXCL12 FAM3C TNF CCL2 COPA XCL1 ANXA1 TNFSF15 INHBE PROS1 PDGFB C5 CXCL10 HGF HLA-F TNFSF14 CCL3 EFNA1 CD200 C3 TGFB1 CXCL11 CCL16 LGALS9 GDF11 TNFSF9 TGFB3 NAMPT TNFSF10 TTR CXCL2 EREG SEMA3E WNT3 CEACAM1 TGFB2 IFNG CCL5 ICOSLG IGF1 AGT EFNA4 ICAM3 CCL4L2 GRN TIMP1 IL15 CCL3L1 MDK WNT4 CD99 WNT5A

Column: 42003_2025_8443_MOESM11_ESM.xlsx-HBV_HCC_L-R-Unnamed_2
Genes (89): PTPRK SORL1 FZD5 RIPK1 C5AR1 CCR10 FAS CCR1 CD209 P2RY6 SLC7A1 FZD1 TEK PTGER4 CXCR3 GPRC5B ADGRV1 PILRA TGFBR3 IGF1R FGFR2 EGFR NOTCH1 CCR5 TYRO3 IL15RA C5AR2 FGFR4 CD44 ADGRG5 KDR CLEC2D ANTXR1 FLT4 TNFRSF10D AXL PDGFRB COLEC12 TNFRSF1A SORT1 ACKR3 CD200R1 SEMA4C FPR1 ACVR2B DPP4 SMO MET PDGFRA TNFRSF17 TNFRSF12A DDR1 FLT1 PTH2R FGFRL1 LRP1 ICOS SIRPA FZD2 TNFRSF1B EPHA1 FGFR1 ADRB2 TNFRSF25 TNFRSF9 C3AR1 VSIR MRC2 IDE LILRB1 EPHB2 LTBR PTH1R TNFRSF14 AGTR1 DAG1 FGFR3 HAVCR2 EPHA3 SLC1A5 CCR2 PLXND1 EPHA4 CXCR4 EPHA2 CD47 FZD3 FPR2 FPR3

Column: 42003_2025_8443_MOESM12_ESM.xlsx-Non-HBV-HCC_L-R-Unnamed_1
Genes (77): PDGFB CEACAM1 HGF EPO IFNG ANGPT2 FGF19 CCL4 COPA SEMA3E CXCL11 TTR LGALS9 CXCL12 SAA1 SCGB3A1 ICOSLG AVP NAMPT CCL2 WNT3 TGFB3 CD200 IL15 NRG2 CSF2 LTA CCL3L1 CD70 TNFSF13 IGF1 TIMP1 C5 TNFSF15 FGF2 IGFL3 GRN CCL3 TFF1 SPP1 PROS1 TNF CCL16 FGF17 EGF WNT5A HLA-F CCL5 TGFB2 INHBE BMP2 PDGFA AGT CCL4L2 CXCL2 EFNA1 TNFSF12 FAM3C CXCL10 IL1B PTHLH INHA XCL1 CSF1 EFNA4 TGFB1 MST1 TNFSF10 TNFSF14 C3 ICAM3 VEGFA TNFSF9 CD99 MDK MIF ANXA1

Column: 42003_2025_8443_MOESM12_ESM.xlsx-Non-HBV-HCC_L-R-Unnamed_2
Genes (99): EPHB2 SLC1A5 GPRC5B MET SORT1 TGFBR3 ADGRV1 VSIR FZD2 RIPK1 CSF1R TNFRSF17 SORL1 EPHB4 PTH2R ANTXR1 FZD5 PDGFRB CCR1 AXL FLT4 FGFRL1 ADRB2 IDE ADGRG5 IL15RA CD44 PILRA ACKR3 CD209 C5AR1 EPHA4 CXCR4 CCR5 DPP4 CXCR3 TNFRSF1A NRG1 FGFR1 TNFRSF1B DAG1 FPR3 MRC2 FLT1 LTBR ACVR2B FGFR4 LILRB1 NOTCH1 PDGFRA CELSR3 ICOS FAS FZD1 TEK CCR4 SLC7A1 PLXND1 EPOR PTPRK CD47 SEMA4C TNFRSF12A DDR1 TNFRSF25 LRP1 C5AR2 CD200R1 EFNB2 MST1R IL13RA2 NOTCH3 P2RY6 ERBB3 SMO AVPR1A C3AR1 FGFR2 IGFLR1 HAVCR2 EPHA2 TYRO3 EPHA3 EPHA1 CCR2 IGF1R SIRPA KDR FGFR3 COLEC12 AGTR1 TNFRSF9 CLEC2D PTGER4 TNFRSF14 FPR1 CCR10 PTH1R FPR2
